Gene lists read by software from the paper's tables and supplementary files (Rummagene). Names were converted to human gene symbols, whatever the organism studied; row order is not kept.

Genes (6): HPRT1 MGST1 RPS19 NCOR1 MRPS31 ANKRD17
Column: 1476-4598-8-72.nxml--Gene_symbol
Caption: and hypoxanthine phosphoribosyl transferase (HPRT) as endogenous reference gene for normalizations. Primer sets (Table **6**)  Primers used for quantitative real-time PCRANKRD17MRPS31NCOR1MGST1RPS19HPRT

Paper: PMC2746177
